Gene lists read by software from the paper's tables and supplementary files (Rummagene). Names were converted to human gene symbols, whatever the organism studied; row order is not kept.

Genes (13): MMP10, MMP12, MMP13, MMP14, MMP16, MMP17, MMP2, MMP3, MMP7, MMP8, MMP9, TIMP1, TIMP3
Column: v1.xml-Table_2-Marker

Paper: PMC13516373
